Paper: PMC10804933 (part 15 of 19)
Source: Rummagene, which extracts columns of genes from supplementary tables. Genes are given as human symbols even where the study used another organism, and not in the table's order.

Column: mmc1.xlsx-Table_S7-Unnamed_69
Genes (1042): A2M, A4GALT, ABCA10, ABCA6, ABCA9, ABCB1, ABCC3, ABCC9, ABCG1, ABCG2, ABO, ACE, ACOX2, ACSL5, ACTA2, ACTN1, ACVRL1, ADA, ADAD2, ADAM12, ADAMTS1, ADAMTS16, ADAMTS18, ADAMTS4, ADAMTS9, ADAMTSL2, ADAMTSL3, ADAP2, ADCY4, ADGRA2, ADGRD1, ADGRF5, ADGRL4, ADIPOR2, ADM, ADORA2A, ADORA2B, AEBP1, AFAP1L1, AFAP1L2, AGRN, AGTRAP, AJUBA, AKAP12, ALDH1A2, ALG2, ALPK3, ALPL, ALX4, AMOTL1, ANGPT2, ANGPTL4, ANHX, ANKRD30A, ANKRD37, ANO2, ANO3, ANPEP, ANXA1, ANXA11, ANXA2, ANXA3, AOC3, APBB2, APLN, APLNR, APOBEC3C, APOBEC3D, APOL2, APOL3, AQP1, ARAP3, ARC, ARHGAP10, ARHGAP15, ARHGAP18, ARHGAP26, ARHGAP29, ARHGAP42, ARHGAP6, ARHGDIB, ARHGEF15, ARHGEF17, ARHGEF7, ART4, ATP10A, ATP1A2, ATP1A4, ATP2A1, ATP8B1, AVPR1A, AXL, B2M, B3GNT2, B4GALT1, BACE2, BAG3, BATF2, BCAM, BCL2L11, BCL3, BCL6B, BDH2, BGN, BHLHE40, BMP4, BMP6, BSG, BST1, BST2, BTBD19, BTN3A2, BTNL8, BTNL9, C11orf96, C1QTNF1, C1orf115, C1orf54, C2CD4B, C7orf25, C8orf58, C8orf88, C9orf153, CA2, CA4, CALCRL, CALD1, CALML4, CASP10, CASP4, CASP7, CASS4, CAV1, CAV2, CAVIN1, CAVIN2, CAVIN3, CCDC141, CCDC22, CCDC3, CCDC86, CCDC9B, CCM2L, CCN1, CCN2, CCN4, CCR10, CD19, CD22, CD248, CD300A, CD320, CD34, CD4, CD40, CD44, CD5, CD55, CD82, CD9, CD93, CD99, CDA, CDC42EP1, CDC42EP5, CDCA7, CDH11, CDH5, CDH6, CDKN1A, CDKN2B, CEBPB, CFAP74, CFH, CFP, CGNL1, CIB1, CIMIP6, CLDN5, CLDN7, CLEC11A, CLEC14A, CLEC1A, CLEC2B, CLEC3B, CLIC4, CLIC5, CLSPN, CMKLR1, CMTM8, CNN2, CNOT12, COBLL1, COL18A1, COL1A1, COL1A2, COL3A1, COL4A1, COL4A2, COL4A6, COL5A2, COL5A3, COL6A2, COL9A1, COLEC12, COXFA4L2, CPED1, CPM, CPNE5, CRACDL, CRIM1, CRIP1, CSPG4, CSRNP1, CSRP1, CSRP3, CTBS, CTSH, CTSK, CXCL11, CXCL8, CYBA, CYP19A1, CYP3A7, CYSLTR1, CYSLTR2, CYTH3, DAAM2, DAPK3, DCBLD1, DCN, DDR2, DDX28, DDX47, DENND2A, DENND2C, DENND3, DEPP1, DGAT2L6, DIPK2B, DISC1, DLC1, DLL4, DMAC2, DNAJB1, DNAJC22, DOCK1, DOCK5, DOCK6, DOCK9, DPEP1, DPPA4, DRAM1, DSP, DUSP1, DUSP5, DUSP6, DUSP7, ECE1, ECM1, ECSCR, EDN1, EDNRA, EFCAB5, EFEMP2, EFHB, EFNA1, EFNA4, EGFL7, EGFLAM, EGR1, EGR2, EHD2, EHD4, EIF4EBP3, ELK3, ELOVL5, EMCN, EMILIN1, EML4, EMP1, ENG, ENPEP, ENTPD1, EOGT, EPAS1, EPB41L2, EPHA2, EPHB4, EPSTI1, ERG, ESAM, ESYT2, ETS1, ETV3, EVA1B, EXOC3L1, F2R, F2RL1, F2RL2, F8A1, FAM111A, FAM114A1, FAM124B, FAM162B, FAM167B, FAM20A, FAM241A, FAM43A, FCGRT, FGD5, FGF8, FHL2, FILIP1, FIZ1, FKBP5, FLI1, FLT1, FLT4, FLVCR2, FMO3, FN1, FOS, FOSB, FOSL2, FOXC1, FOXC2, FOXD1, FOXF2, FOXL1, FOXL2, FOXL2NB, FOXQ1, FOXS1, FRAT2, FRK, FRMD6, FRMD8, FRRS1, FRZB, FSTL1, FUT4, FXYD5, FZD4, GABRE, GABRR2, GADD45B, GALNT18, GATA2, GATD3, GBGT1, GBP1, GBP6, GCC1, GCH1, GEM, GFI1B, GGACT, GGT5, GIMAP1, GIMAP6, GJA4, GJA5, GJC1, GJC2, GM2A, GMFG, GMPR2, GNG11, GNGT1, GPCPD1, GPER1, GPIHBP1, GPR157, GPR4, GPRASP3, GPRC5C, GPX2, GPX8, GRAMD2B, GRAP, GRAPL, GRK3, GRK5, GSDMC, GUCY1A2, GYS2, H2AC7, HBEGF, HEG1, HELZ2, HERC6, HES1, HEY2, HEYL, HHEX, HIC1, HIGD1B, HMCN1, HROB, HSD17B13, HSPA12B, HSPA14, HSPA2, HSPA6, HSPG2, HTATIP2, HTR1F, HTR2B, HTRA3, HYKK, IAPP, ICAM2, ICOSLG, ID1, ID3, IER2, IFI16, IFIT2, IFITM2, IFITM3, IGFBP3, IGFBP4, IGFBP7, IGIP, IL12A, IL1R1, IL32, IL34, IL4R, ILK, IMPA2, INAFM2, INF2, INPP5D, INSIG1, INSR, IQSEC1, IRAG1, IRF7, ISG20, ISM1, ITGA1, ITGA10, ITGA11, ITGA4, ITGA5, ITIH5, ITM2A, ITPKB, ITPR3, ITPRIP, ITPRIPL2, JAG1, JAK3, JAML, JCAD, JPH2, JUNB, KANK2, KANK3, KANK4, KCNA3, KCNE4, KCNH3, KCNH6, KCNJ2, KCNJ8, KCNK3, KCP, KCTD9, KDR, KIAA1671, KIAA1755, KIF19, KIF20A, KL, KLF10, KLF2, KLF4, KLF6, KLF9, LAMA2, LAMA4, LAMB1, LAMB2, LAMC1, LAMC3, LATS2, LBP, LCP2, LDLRAP1, LEF1, LHFPL6, LHFPL7, LIMK2, LIMS1, LLGL2, LMCD1, LMO2, LPAR3, LRRC32, LRRC36, LRRC55, LRRC8C, LSR, LTB4R, LTBR, LUM, LURAP1L, LYL1, LZTS1, M1AP, MAFF, MAFK, MAOA, MAP3K20, MAP4K2, MARVELD1, MAST4, MB, MCAM, MCL1, MECOM, MEDAG, MEF2D, MEI1, MELTF, MFAP2, MFSD2A, MGLL, MIMS2, MLKL, MMP14, MMP25, MMP28, MMRN2, MOCS1, MRC2, MRPL49, MSN, MSRB3, MSX1, MT1E, MT1X, MT2A, MTUS1, MUSTN1, MVP, MXRA5, MYCBPAP, MYCT1, MYH1, MYH9, MYL12A, MYL9, MYLK2, MYO10, MYO1B, MYO1C, MYO1E, MYOF, MYOM2, NAALADL1, NAMPT, NBPF14, NCAPH, NCKIPSD, NECTIN2, NEDD9, NFATC4, NFKB2, NFKBIA, NHERF2, NHS, NHSL2, NID1, NID2, NKD1, NKD2, NKX6-1, NKX6-2, NLRC3, NLRC4, NLRP1, NLRP9, NOD1, NODAL, NOS3, NOSTRIN, NOTCH3, NOX3, NOX4, NOX5, NPAS2, NPIPB12, NPIPB13, NPIPB3, NPIPB4, NPR1, NPRL2, NR1D1, NR1D2, NR4A1, NR4A2, NR5A2, NR6A1, NRAP, NRARP, NTN4, NTRK1, OAF, OLAH, OLFML2A, OLFML2B, OLFML3, OPA3, OR2A5, OR9Q1, ORMDL2, OSMR, OXLD1, P2RY14, P4HA2, PADI4, PAG1, PALD1, PALMD, PAMR1, PAPSS2, PAQR5, PARP12, PARP14, PARP9, PARVA, PARVB, PAWR, PCDH12, PCDH18, PCOLCE, PDE3A, PDE4C, PDE5A, PDE7B, PDE8A, PDE8B, PDGFB, PDGFRB, PDLIM1, PDLIM2, PDXK, PDZD2, PEAK1, PEAR1, PECAM1, PELO, PER1, PGF, PGGHG, PHETA2, PHLDA1, PHLDB2, PHLDB3, PIEZO1, PIEZO2, PIK3CD, PIK3R6, PIP5K1C, PITPNM2, PLA2G3, PLA2G6, PLA2R1, PLAC9, PLAT, PLAU, PLCE1, PLCL1, PLEKHA2, PLEKHF1, PLEKHG1, PLEKHG3, PLEKHH3, PLIN3, PLOD1, PLOD2, PLS3, PLSCR1, PLSCR2, PLSCR4, PLXDC1, PLXND1, PMAIP1, PMP22, POC1A, PODN, PODXL, POLR1H, POLR2M, PON2, PON3, POPDC1, PPARD, PPARGC1B, PPFIBP1, PPFIBP2, PPIC, PPM1M, PPP1R13L, PPP1R14A, PPP1R2, PRB1, PRELP, PRICKLE4, PRKCH, PRKD2, PRKG1, PRMT2IP, PRND, PROSER2, PRRG2, PRRX1, PRX, PTEN, PTGDR2, PTGS2, PTH1R, PTPN14, PTPRB, PWWP3B, PXDC1, PXDNL, PXN, RAB7B, RAD54L, RAI14, RAMP2, RAPGEF5, RASD2, RASGRP3, RASIP1, RASL11A, RASL12, RASSF1, RASSF3, RBM43, RBMS2, RBPMS, RBPMS2, RCSD1, RDH10, RDH13, RDM1, RELL1, RFLNB, RFPL3, RFTN1, RFX8, RGCC, RGPD4, RGS13, RGS5, RHBDF1, RHBDL2, RHOJ, RILP, RNASE1, RNASEL, RNF135, RNF152, RNF32, ROBO4, RP1, RRAS, RREB1, RTL1, RUNX3, RYR1, S100A10, S100A11, S100A16, S1PR1, S1PR3, SACK1D, SAMD9, SBNO2, SCARB1, SCARF1, SCML1, SDCBP2, SDE2, SEC14L1, SEC14L6, SEC24D, SEMA3G, SEMA5A, SEPTIN4, SERPINA5, SERPINE1, SERPING1, SERPINH1, SH2B3, SH2D3C, SH3TC2, SHANK3, SHBG, SHE, SHISA8, SHROOM1, SIAE, SIDT1, SIK2, SIPA1, SIRPB2, SIX1, SIX4, SKA1, SKAP1, SLC12A2, SLC12A4, SLC12A7, SLC14A1, SLC16A12, SLC16A6, SLC19A1, SLC20A2, SLC22A10, SLC22A25, SLC25A52, SLC2A1, SLC2A3, SLC30A1, SLC30A10, SLC35D2, SLC38A11, SLC38A2, SLC38A3, SLC38A5, SLC39A8, SLC3A2, SLC40A1, SLC43A3, SLC45A4, SLC46A3, SLC49A3, SLC51B, SLC52A2, SLC6A12, SLC6A13, SLC7A1, SLC7A11, SLC7A2, SLC7A4, SLC7A5, SLC9A1, SLCO1A2, SLCO1C1, SLCO2A1, SLCO2B1, SMAD6, SMAD7, SMAGP, SMARCA2, SMIM3, SMIM43, SMOC2, SMPDL3B, SMTN, SNAI2, SNRK, SNTB1, SNX31, SORBS3, SORT1, SOX17, SOX18, SOX7, SP100, SP140L, SPARC, SPATS2L, SPC25, SPDYE16, SPECC1, SPON2, SPRTN, SPRY4, SPSB1, SPSB2, SRARP, SRPX2, ST6GALNAC1, ST8SIA6, STARD13, STARD8, STAT6, STC1, STC2, STEAP4, STING1, STK10, STOM, STOML3, STON1-GTF2A1L, STRA6, STXBP6, SULT1C4, SULT1E1, SVEP1, SVIL, SYDE1, SYNM, SYT15, SYTL2, TACC1, TAGLN, TAGLN2, TAMALIN, TAPBPL, TBX1, TBX15, TBX18, TBX2, TBX3, TBXA2R, TCIM, TCIRG1, TDRD10, TDRD9, TEAD2, TEAD4, TEK, TEKT4, TESC, TESPA1, TEX29, TEX53, TFPI, TFRC, TGFB1, TGFB1I1, TGFB3, TGFBI, TGFBR2, TGFBR3, TGM2, THAP8, THBD, TICAM1, TIE1, TIMP1, TJP1, TLCD2, TM4SF1, TM4SF18, TMC4, TMC6, TMEM109, TMEM123, TMEM156, TMEM204, TMEM234, TMEM26, TMEM35B, TMEM45A, TMEM51, TMEM63A, TMEM74B, TMEM88, TNFAIP6, TNFAIP8, TNFRSF10A, TNFRSF10B, TNFRSF10D, TNFRSF14, TNFRSF1A, TNFRSF21, TNIP1, TNIP2, TNN, TNS1, TNS2, TPM2, TPM4, TRADD, TRAM2, TRAPPC6A, TRIM22, TRIM38, TRIM5, TRIM56, TRIP6, TRPC6, TRPM5, TSC22D3, TSPAN12, TSPAN15, TSPAN32, TSPAN8, TSPAN9, TTYH2, TUBB6, TWIST1, TXK, UACA, UBA7, UNC5B, UPB1, USP53, UTRN, VAMP5, VASP, VCL, VEGFC, VMP1, VRK2, VSIG10L, VSIG2, VSIG8, VSIR, VSTM4, VWA1, VWA2, VWF, WDFY4, WIPI1, WWTR1, XAF1, YES1, ZAP70, ZBTB46, ZEB1, ZFP36, ZFYVE28, ZNF366, ZNF503, ZNF556, ZNF575, ZNF703, ZNF768, ZP1, ZSCAN22, ZSCAN29

Column: mmc1.xlsx-Table_S7-Unnamed_70
Genes (1333): AACS, ABCA13, ABCA2, ABCA3, ABCA7, ABCB6, ABCB9, ABCC10, ABCC8, ABCG4, ABLIM1, ABLIM2, ACACA, ACAP3, ACER1, ACER2, ACHE, ACKR1, ACRV1, ACSL3, ADAM11, ADAM15, ADAM19, ADAM29, ADAM8, ADAMTS10, ADAMTS15, ADAMTSL1, ADCK5, ADCY3, ADCY5, ADGRA1, ADGRB2, ADGRE5, ADGRL1, ADRA1B, AGAP4, AGBL4, AGRN, AHNAK2, AK5, ALDH1L2, ALDH8A1, ALG1L2, ALK, ALS2CL, ANK2, ANK3, ANKDD1A, ANKH, ANKRD18A, ANKRD18B, ANKRD20A1, ANKRD24, ANKRD30B, ANKRD30BL, ANKRD34B, ANKRD36, ANKRD36B, ANKRD36C, ANKRD7, ANKS6, ANO2, ANO3, ANO5, ANO7, ANO8, ANXA3, AP1G2, AP1S3, AP3B2, APBA3, AQP8, ARHGAP18, ARHGAP23, ARHGAP27, ARHGAP44, ARHGEF16, ARHGEF28, ARID3A, ARID5B, ARL17B, ARL6, ARMC12, ARPP21, ARRB1, ARRDC1, ARSA, ARTN, ASIC2, ASIC3, ASL, ASPG, ATP11C, ATP13A2, ATP2A3, ATP8A2, ATXN1, AVPR1B, AXIN1, B3GAT1, B3GLCT, B3GNT3, B3GNT7, B4GALNT1, B4GALNT3, B4GALNT4, BAIAP3, BCAT2, BCL3, BCO2, BDNF, BEGAIN, BEST4, BFSP1, BICDL1, BLACAT1, BMAL2, BMP4, BMPER, BRI3BP, BRICD5, BRINP1, C1QTNF6, C1orf159, C1orf226, C1orf53, C20orf203, C22orf42, C2CD2, C2CD2L, C2CD4C, C3orf18, C3orf52, C4orf50, C5AR1, C8orf58, C8orf89, CA10, CA13, CACNA1B, CACNA1C, CACNA1D, CACNA1E, CACNA1G, CACNA1I, CACNA2D3, CACNB3, CACNG4, CAD, CADM1, CADPS, CALB2, CALN1, CALY, CAMK1D, CAMK2A, CAMK2B, CAMKK1, CAMKV, CAND2, CAPN12, CAPN13, CARD10, CARMIL2, CARMIL3, CASKIN1, CATSPERB, CATSPERG, CATSPERQ, CATSPERZ, CBARP, CBLC, CBLN2, CBLN4, CBS, CBX7, CC2D1A, CCBE1, CCDC122, CCDC148, CCDC24, CCDC62, CCDC68, CCDC78, CCDC85A, CCR10, CD247, CD47, CD8A, CDC42BPG, CDH3, CDH6, CDH7, CDH8, CDH9, CDK3, CDON, CDRT4, CEACAM19, CEACAM21, CEL, CELF2, CELF4, CELF5, CELF6, CELSR3, CEP170B, CEP295NL, CERS3, CES5A, CFAP221, CFHR1, CFHR4, CGN, CHCHD6, CHD5, CHRD, CHRFAM7A, CHRNA4, CHRNB4, CHST1, CHSY3, CIT, CKMT1A, CKMT1B, CLCN2, CLEC18B, CLIC5, CLMP, CLSTN2, CLSTN3, CLTCL1, CMKLR2, CNGB1, CNKSR3, CNNM1, CNTN3, CNTN4, CNTN6, CNTNAP1, CNTNAP2, COL13A1, COL14A1, COL18A1, COL19A1, COL25A1, COL26A1, COL4A3, COL4A4, COL7A1, CPNE4, CPNE5, CPNE7, CPNE9, CPT1B, CRACD, CREB3L3, CREG2, CRH, CRHR1, CRHR2, CRTAC1, CRX, CRYBG2, CSMD2, CTNNA2, CTRL, CTXN3, CYB561, CYB5R2, CYP2C8, CYP2D6, CYP3A43, CYP46A1, CYP4X1, CYP4Z1, CYRIA, DCAF4, DCDC2C, DCHS2, DCST2, DDN, DDX4, DDX51, DELE1, DENND1B, DENND6B, DEPTOR, DGKQ, DGKZ, DHRS12, DIRAS3, DISP2, DKK2, DKK3, DLG5, DLGAP3, DLGAP4, DLX2, DMKN, DMPK, DNAH14, DNAJC6, DNASE1L2, DND1, DNM1, DOC2A, DOCK9, DOK3, DOK7, DOP1B, DPF1, DPP10, DPYS, DPYSL5, DRC4, DRD2, DSG2, DTWD2, DTX1, DUSP22, DYSF, EBF4, ECE2, EFNA5, EFNB3, EGFLAM, ELAPOR1, ELAPOR2, ELF3, ELFN2, EMB, EME2, EMID1, EML2, ENOX1, ENTPD3, ENTPD6, ENTREP2, ENTREP3, EPB41L1, EPB41L4B, EPHA1, EPHA10, EPHA3, EPHA4, EPHA6, EPHB6, EPHX3, EPPK1, EPX, ERC2, ESYT3, EXD3, EXTL3, F10, F11R, FAAH, FADS3, FAM135B, FAM163A, FAM171A2, FAM20C, FAM241A, FAM53A, FAM78B, FAR2, FAT3, FBLIM1, FBN3, FBXO17, FBXO27, FBXO32, FBXW10B, FCHO1, FCHSD1, FCSK, FER1L5, FGF10, FGF12, FGF13, FGF22, FGFRL1, FHDC1, FHOD3, FIG4, FIGN, FIGNL2, FKBP11, FLNA, FLNB, FLRT1, FLRT2, FNDC11, FOXD4L5, FOXO6, FRAS1, FRMD3, FRMD4A, FRMPD4, FSD1, FSTL3, FTCD, FUT7, FXYD1, FXYD7, FZD5, GABBR2, GABRA3, GABRA4, GABRA5, GABRB1, GABRB3, GALNT14, GALNT17, GALNT18, GALNT3, GALR1, GALR3, GARIN2, GAS2, GBGT1, GBX2, GDPD3, GDPD5, GHDC, GLB1L3, GLDN, GLIS1, GLRA1, GLRA3, GLT1D1, GMIP, GMPPA, GNB3, GNG8, GOLGA6L9, GOLGA8H, GOLGA8J, GOLGA8O, GOLGA8T, GOLT1A, GPAT2, GPC1, GPC6, GPHRB, GPI, GPR149, GPR153, GPR61, GPR68, GPRASP1, GPSM1, GPT, GRB10, GRB14, GRIK3, GRIK5, GRIN1, GRIN2B, GRIN2D, GRIN3A, GRM2, GRM4, GRM5, GSG1L, GSG1L2, HACD1, HAGHL, HAPLN2, HCN2, HCN3, HCRTR1, HDAC10, HDC, HES2, HES7, HGFAC, HIC2, HID1, HIP1R, HOMER2, HPCAL4, HPSE2, HPX, HS3ST1, HS3ST3B1, HS3ST5, HSD11B1L, HSD11B2, HTR1E, HTR7, ICA1, ICAM5, IFFO2, IGFL4, IGLL1, IGLON5, IGSF21, IL11, IL11RA, IL12RB2, IL13RA2, IL15, IL27RA, IMPG2, INF2, INHA, INHBB, INPP1, INPP4B, INPP5A, IQCJ, IQCJ-SCHIP1, IQCN, IQSEC3, IRF5, ISYNA1, ITGA2B, ITGA3, ITGA8, ITIH4, IZUMO4, JAG2, JAKMIP3, JAZF1, JCAD, JPH1, JPH3, JPH4, KCNA4, KCNA5, KCNB2, KCNC2, KCNC3, KCNC4, KCNG1, KCNH2, KCNH3, KCNH4, KCNH5, KCNIP2, KCNJ12, KCNJ14, KCNJ5, KCNK17, KCNK2, KCNK4, KCNMA1, KCNMB2, KCNN3, KCNQ2, KCNQ3, KCNQ4, KCNT1, KCNV1, KCTD19, KCTD4, KHDRBS2, KHDRBS3, KIAA0319, KIAA0930, KIF17, KIF1C, KIF21B, KIF26A, KIF6, KIFC2, KITLG, KLC2, KLC3, KLC4, KLF6, KLHL2, KLHL29, KLK10, KLK13, KLK14, KNDC1, KRT18, KRT19, KRT81, KRTDAP, KSR2, L1CAM, L3MBTL1, L3MBTL3, LAMA5, LCNL1, LDB2, LEF1, LEFTY1, LEMD1, LGALS13, LGALS9B, LGI3, LGI4, LHFPL4, LHFPL6, LHX2, LHX9, LIME1, LIMS2, LIN7A, LINGO1, LLGL1, LMF2, LMNTD1, LMNTD2, LMTK1, LMTK3, LPA, LPCAT4, LRAT, LRCH4, LRFN1, LRFN2, LRFN5, LRRC3, LRRC36, LRRC37A, LRRC37A2, LRRC37A3, LRRC63, LRRC66, LRRC7, LRRIQ4, LRRTM3, LRTM1, LRTM2, LSMEM1, LTBP4, LVRN, LYPD6, LYPD6B, LYSMD4, LZTR1, M1AP, MACROD2, MAGED4, MAGI2, MAL2, MAMDC4, MAN2A1, MAN2B1, MANBA, MAOB, MAP3K21, MAP3K6, MAP3K9, MAP4K1, MAP6, MAPK11, MAPK12, MAPK4, MAPK8IP3, MAPKBP1, MAST1, MAST3, MAST4, MATN1, MATN3, MB, MC1R, MCF2, MCF2L, MCF2L2, ME1, ME3, MEAK7, MED12L, MEIOB, MEN1, MFAP3L, MGAT3, MGAT4C, MGAT5B, MICAL1, MICAL2, MICAL3, MICALL1, MID2, MLXIPL, MME, MMEL1, MMP11, MMP17, MMP23B, MPP2, MPP3, MPPED2, MRAP2, MROH1, MROH6, MSANTD1, MSH4, MST1R, MTMR7, MTUS2, MUC1, MVD, MVK, MXRA5, MYBPC2, MYH15, MYH7, MYL7, MYO15A, MYO16, MYO1D, MYO1H, MYOCD, MYRFL, MYT1L, NADSYN1, NAGS, NALCN, NANOG, NAV3, NBEAL2, NBL1, NBPF15, NBPF20, NBPF3, NBPF9, NCAPH2, NCMAP, NDRG1, NEBL, NECAB1, NECAB2, NEGR1, NEIL1, NEURL1, NEURL1B, NFASC, NGF, NKAIN1, NKD2, NLN, NLRX1, NOD2, NOMO2, NOMO3, NOS2, NOXA1, NPAP1, NPAS2, NPFF, NPFFR1, NPIPA1, NPIPA2, NPIPA5, NPIPA8, NPIPA9, NPIPB11, NPIPB12, NPIPB13, NPIPB15, NPIPB3, NPIPB5, NPIPB6, NPR3, NPTXR, NQO2, NRAP, NRG2, NRN1L, NRXN2, NSUN5, NSUN7, NTM, NTNG1, NTS, NUMBL, NXNL2, NXPH1, NXPH2, NXPH3, OBSCN, OCA2, OCM, OIT3, OLFM1, ONECUT1, OPRK1, OPRL1, OPRM1, OR13C3, OR2AG2, OR3A3, OR4D9, OR52H1, OR6A2, OSBPL10, OSBPL5, OSBPL7, OTUB2, OVCH1, OVCH2, OVGP1, P2RX5, PAK3, PAK5, PAK6, PALM2AKAP2, PALM3, PAMR1, PAQR9, PARP10, PATE2, PATJ, PCBP4, PCDH10, PCDHA12, PCDHAC1, PCLO, PCOLCE2, PCSK4, PDE10A, PDE2A, PDE4A, PDE4DIP, PDE5A, PDGFA, PDIA2, PDZD7, PDZRN4, PEG3, PENK, PFKFB4, PFKP, PGAP4, PIANP, PIDD1, PIGQ, PIGZ, PIP5KL1, PIR, PITPNM2, PITPNM3, PIWIL1, PKD1, PKIB, PKP2, PLA2G4B, PLA2R1, PLAAT5, PLCG2, PLCH2, PLD2, PLD6, PLEC, PLEKHA6, PLEKHG5, PLK5, PLPPR1, PLPPR4, PLXNA1, PLXNA2, PLXNA3, PLXNA4, PLXNB3, PNCK, PNMA5, PNPLA3, PNPLA5, PNPLA6, PNPLA7, PODNL1, POU2F2, PPFIA3, PPFIA4, PPFIBP1, PPIAL4G, PPIE, PPL, PPM1J, PPM1N, PPP1CA, PPP1R13B, PPP1R21, PPP2R2C, PPP3CC, PPP3R2, PPP4R4, PRAM1, PRB2, PRELID2, PRICKLE1, PRICKLE2, PRIMA1, PRKAR1B, PRKCD, PRKCG, PRKCQ, PRKG2, PROX1, PRR16, PRR5, PRRG3, PRSS12, PRSS27, PRSS53, PRUNE2, PSD, PSD2, PTGIS, PTK2B, PTP4A3, PTPN20, PTPN3, PTPN5, PTPRD, PTPRG, PTPRN, PTPRN2, PTPRR, PTPRS, PTPRU, PVR, PYY, QPCTL, QRFPR, QSOX1, QTGAL, R3HDM1, RAB11FIP1, RAB11FIP3, RAB11FIP4, RAB15, RAB27B, RAB37, RAB3B, RAB3C, RAB40C, RAB9B, RAD51D, RAG1, RAP1GAP, RAP1GAP2, RAPGEF3, RARB, RASA4B, RASEF, RASGEF1A, RASGEF1B, RASGRF1, RASGRF2, RASGRP2, RASL10B, RASSF5, RASSF7, RBFOX1, RBMX2, RCAN1, RCE1, RD3, RDH13, RECQL4, REEP1, REEP2, RELL2, REP15, RET, RETREG1, RFPL2, RGP1, RGPD4, RGS11, RGS13, RGS14, RGS7, RGS8, RGS9, RHBDL1, RHBG, RHEBL1, RIMBP2, RIMS1, RIMS2, RIMS3, RIPK1, RIT2, RNF175, RNF207, RNF220, RNPEPL1, ROBO1, RPH3A, RPS6KA4, RRAS2, RSPH10B, RSPH9, RSPO4, RSU1, RTEL1, RTL9, RTN4R, RTN4RL1, RUNDC3A, RXFP2, SACK1G, SALL4, SAMD12, SAMD5, SARDH, SASH1, SCML4, SCN2A, SCN2B, SCN3B, SCN7A, SCN9A, SCNN1D, SCX, SDC3, SDR16C5, SEC14L5, SEL1L2, SEL1L3, SEMA4A, SEMA4B, SEMA4F, SEMA4G, SEMA5A, SEMA6B, SEPTIN12, SERGEF, SERINC2, SEZ6L, SGCD, SGK2, SGSM1, SH2D3A, SH2D5, SH3BP2, SH3BP4, SH3PXD2A, SHANK1, SHANK2, SHANK3, SHISA7, SHISAL1, SHISAL2A, SHISAL2B, SHOX2, SIDT2, SIMC1, SLC12A5, SLC12A8, SLC16A10, SLC17A6, SLC18A1, SLC19A3, SLC22A13, SLC24A3, SLC25A15, SLC25A41, SLC26A11, SLC26A6, SLC26A8, SLC27A1, SLC27A3, SLC27A4, SLC29A2, SLC29A3, SLC2A11, SLC2A13, SLC2A6, SLC2A9, SLC30A8, SLC35F2, SLC36A1, SLC37A1, SLC38A8, SLC41A2, SLC43A2, SLC45A2, SLC45A3, SLC4A3, SLC5A12, SLC5A7, SLC6A17, SLC6A7, SLC6A8, SLC8A2, SLC8A3, SLC9A5, SLC9A7, SLCO3A1, SLCO4A1, SLIT1, SLIT3, SLITRK6, SLURP2, SMARCA2, SMARCD3, SMCO2, SMIM10L2B, SMIM43, SMPD3, SMPDL3B, SMYD2, SNCA, SNPH, SNTG1, SNTG2, SNX10, SNX32, SOBP, SORCS2, SORCS3, SOSTDC1, SOX5, SPAG4, SPATA20, SPATA4, SPATA45, SPEG, SPIRE2, SPOCK1, SPSB2, SPTBN4, SPTBN5, SRCIN1, SRRM3, SRRM4, SSH3, ST14, ST6GAL2, ST6GALNAC5, ST8SIA2, STAC, STIMATE, STK11IP, STKLD1, STRC, STRIT1, STS, STX11, STX1A, STYK1, SULT1A2, SULT1A3, SUN3, SUSD1, SUSD5, SV2B, SVOP, SYBU, SYCE1, SYN2, SYNDIG1L, SYNE3, SYNE4, SYNGR1, SYNGR3, SYNPO2, SYT13, SYT3, SYT4, SYT5, SYT7, SYT9, TAFA1, TAFA4, TAGLN, TARBP1, TAS2R19, TBC1D3D, TBC1D3L, TC2N, TCAF2, TCAP, TCERG1L, TCF7L2, TDO2, TECPR1, TENM1, TENM2, TENM4, TFAP2E, TGM1, THBS3, THSD1, THSD4, TINCR, TLE6, TLN2, TMC5, TMC6, TMC7, TMED8, TMEM130, TMEM132B, TMEM132D, TMEM145, TMEM150A, TMEM150C, TMEM151A, TMEM158, TMEM163, TMEM164, TMEM179, TMEM200A, TMEM215, TMEM266, TMEM272, TMEM35A, TMEM52, TMEM63B, TMEM63C, TMEM64, TMEM74B, TMEM86B, TMEM88, TMPRSS6, TMTC1, TNFAIP2, TNFRSF25, TNFRSF6B, TNFSF9, TNIP3, TOP6BL, TOX, TOX2, TOX3, TPD52, TPD52L1, TPK1, TPPP, TRHR, TRIM3, TRIM46, TRIM67, TRIM7, TRPC7, TRPM4, TRPM5, TRPM6, TRPM8, TRPV1, TRPV2, TRPV3, TRPV5, TSHZ2, TSPAN11, TSPAN15, TSPAN17, TSPAN2, TSPEAR, TTBK1, TTC39A, TTC7A, TTLL11, TTLL6, TTLL8, TUBGCP6, TUNAR, TVP23A, TXK, UBE2L5, UCP3, ULBP3, ULK3, UNC13A, UNC5A, UPP1, USH2A, USP35, USP43, VPS9D1, VSNL1, VSTM2B, VSTM5, VTCN1, VWA5A, VWA5B1, VWA5B2, VWC2, VWC2L, VWCE, WASHC1, WDR86, WDR97, WDSUB1, WEE2, WFDC1, WIF1, WIPF3, WLS, WNK2, WNT4, WNT9A, XIRP2, XKR4, XKR5, XKR8, XYLB, ZBTB46, ZDHHC11B, ZDHHC13, ZDHHC14, ZDHHC18, ZDHHC22, ZDHHC9, ZFHX3, ZFP92, ZFR2, ZFYVE28, ZGLP1, ZNF18, ZNF202, ZNF208, ZNF296, ZNF304, ZNF316, ZNF382, ZNF385B, ZNF423, ZNF485, ZNF534, ZNF692, ZNF804B, ZNF860, ZNF98, ZNF99, ZNG1E, ZNG1F, ZXDA, ZYG11A

Column: mmc1.xlsx-Table_S7-Unnamed_72
Genes (1255): AASDHPPT, ACBD7, ACHE, ACKR1, ACOT4, ACP5, ACTB, ACTC1, ACTG1, ACTR1A, ADAP1, ADCK2, ADIPOR1, ADO, ADRA1B, ADRA2A, ADRM1, AGAP2, AHCY, AHNAK2, AHSP, AJM1, AKAP5, ALAS2, ALDH1B1, AMER3, AMOTL2, AMPD2, ANAPC13, ANG, ANKRD33, ANKRD34A, ANKRD46, ANKRD9, ANXA3, AP1S1, AP2M1, AP2S1, AP5B1, APLP1, APOA1, ARCN1, ARF1, ARF3, ARF5, ARF6, ARHGAP33, ARHGDIA, ARHGDIG, ARL10, ARL2BP, ARL4A, ARL4C, ARL6IP1, ARL8A, ARLN, ARMCX1, ARMCX2, ARMCX3, ARPC5, ARPP19, ARRDC2, ART4, ASB2, ASNSD1, ASPDH, ASPHD2, ASPNAT, ATF5, ATMIN, ATOSB, ATP1B1, ATP6AP1, ATP6AP2, ATP6V0C, ATP6V0D1, ATP6V0E2, ATXN7L3, ATXN7L3B, AVPR1A, AVPR1B, AZIN1, AZU1, B3GALNT1, B3GALT2, B3GAT1, B3GNT7, B4GALT2, B4GALT3, BAAT, BAD, BAK1, BASP1, BBC3, BBS12, BCL2L10, BDNF, BEND5, BEST3, BEX1, BEX2, BEX5, BLID, BLOC1S3, BLVRB, BMF, BOK, BPGM, BRD3, BRI3BP, BRSK1, BZW1, C10orf95, C11orf24, C11orf71, C11orf87, C11orf97, C14orf119, C14orf132, C17orf58, C1QTNF1, C1QTNF4, C1QTNF6, C1orf216, C1orf53, C22orf42, C2CD4C, C3orf80, C4orf36, C5orf24, C6orf120, C9orf78, CA1, CABLES2, CACNA1I, CACNB3, CALB2, CALM1, CALM2, CALM3, CALML3, CALY, CAMK2A, CAMK2N1, CAMK2N2, CAMKV, CARMIL2, CBARP, CBLN2, CBLN4, CBX5, CBX6, CCDC124, CCDC160, CCDC184, CCDC43, CCDC68, CCDC71L, CCDC85B, CCK, CCKBR, CCN3, CCNI, CD160, CD24, CD247, CD2BP2, CDC42, CDC42EP2, CDC42EP3, CDCP1, CDK16, CDK5, CDK5R1, CDK5R2, CDKN1C, CDKN2D, CDV3, CEACAM21, CELF3, CEND1, CENPB, CENPVL3, CEP170B, CETN2, CFHR1, CFL1, CHAC1, CHADL, CHAMP1, CHCHD4, CHCT1, CHGA, CHGB, CHML, CHMP1A, CHMP2B, CHRNA2, CHRNA4, CHRNA6, CHRNB2, CHST1, CHST13, CHST2, CIPC, CISD2, CITED2, CKAP4, CLIP3, CMAS, CMKLR2, CMPK2, CNIH2, CNRIP1, COA3, COA7, COPRS, COPS8, COTL1, COX7A2L, CPB1, CPTP, CR1L, CREG2, CRH, CRIP2, CRMP1, CRTAC1, CRYM, CSPG5, CSTF2T, CTDNEP1, CTXN1, CTXN2, CTXN3, CX3CL1, CXADR, CXCL14, CXXC4, CYB561, CYCS, CYP2A13, DACT3, DBNDD1, DBP, DCAF11, DCAF12, DCK, DCLK3, DCTN5, DCUN1D3, DCX, DCXR, DDN, DEFA3, DHCR24, DHX58, DIRAS1, DIRAS3, DKK1, DKK3, DLG4, DLX2, DLX5, DLX6, DMRT2, DMTN, DNAJA1, DNAJB5, DNAJC14, DNAL4, DND1, DNLZ, DOC2A, DOK4, DOLPP1, DPF1, DPH3, DPM2, DPYSL2, DPYSL3, DR1, DUSP2, DUSP3, DUSP6, DUSP7, DUSP8, DVL1, DYNLL1, DYNLL2, DYNLRB1, DYNLT3, DYRK2, EEF1A2, EEF2, EFNA3, EFNB3, EGFL6, EGLN2, EHD1, EID1, EID2, EIF1AX, EIF1B, EIF4E1B, EIF4EBP2, EIF4G1, EIF4G2, EIF5, EIF5A, EIF5AL1, ELAVL3, ELF3, ELFN2, EMX2, ENC1, ENHO, ENO2, EOLA1, EPB42, EPHX1, EPN1, EPOR, EPPK1, EPS8L1, ERH, ERICH5, ERMAP, ETNK2, EXOC8, EXOSC4, EXOSC6, EXTL1, F8A1, F8A3, FAAP100, FABP3, FADD, FAIM2, FAM110A, FAM131B, FAM131C, FAM171A2, FAM177B, FAM199X, FAM217B, FAM32A, FAM43B, FAM50B, FASN, FASTKD5, FBLL1, FBXL16, FBXL19, FBXO30, FBXO32, FBXO41, FBXO45, FECH, FEM1B, FEM1C, FEZF2, FGF7, FHDC1, FHL3, FJX1, FKBP1A, FKBP1B, FKBP8, FLRT1, FNDC10, FNDC11, FOXD4L5, FRAT1, FRS3, FSCN1, FUNDC1, FURIN, FUT1, FXYD1, FXYD7, FZD5, FZD9, G0S2, GABARAPL1, GABARAPL2, GABRA5, GADD45A, GAL, GAL3ST3, GALNT4, GALNT5, GALNT6, GAP43, GATA1, GBX2, GCHFR, GDE1, GEMIN7, GFY, GGACT, GGPS1, GHITM, GIT1, GJD2, GLB1L3, GLRX2, GLRX5, GMFB, GNA11, GNAS, GNAZ, GNB2, GNG13, GNG3, GNG8, GPAM, GPAT2, GPAT3, GPR12, GPR146, GPR153, GPR27, GPR68, GPR85, GPR88, GPRASP2, GPRASP3, GPRIN1, GPRIN2, GRINA, GRK2, GRPEL2, GSK3A, GSTM3, GTF2E1, GUK1, GYPA, GYPB, GYPC, GYPE, H4C11, HAPLN4, HAS3, HBA1, HBA2, HBB, HBD, HBE1, HBG1, HBG2, HBM, HBQ1, HBZ, HCFC1, HCFC1R1, HEMGN, HENMT1, HGH1, HIC2, HIGD1A, HINT3, HLX, HMBS, HMGA1, HMGB3, HMGCR, HNRNPA0, HNRNPH2, HPCA, HPCAL4, HPS6, HRCT1, HRH3, HS3ST3B1, HSBP1, HSDL1, HSPA13, HSPA14, HSPA8, HTATSF1, HTR5A, HTR6, HYAL3, ICAM4, ICAM5, ICMT, ID4, IDI1, IDS, IFFO2, IFT22, IFT70A, IGSF21, IL13RA2, IL1A, IL1R1, IL26, IL40, INA, INHBA, INHBB, INKA1, INSYN1, IPO4, IRF2BP1, IRF2BPL, IRF5, IRGQ, IRS2, ISCA1, ISOC1, ITGA8, ITLN1, ITM2C, JAKMIP1, JPH3, JPT1, JRKL, KBTBD11, KBTBD6, KBTBD7, KCNA4, KCNA5, KCNAB1, KCNF1, KCNJ11, KCNJ12, KCNJ5, KCNK3, KCNS2, KCTD12, KCTD2, KCTD4, KDELR2, KEAP1, KEL, KIAA0408, KIAA0930, KIAA1143, KIAA1191, KIF1A, KIF21B, KIF3B, KIF3C, KITLG, KLF1, KLF10, KLF11, KLF16, KLF6, KLHL9, KLK10, KLK13, KRT1, KRT18, KRT19, KRTDAP, KTI12, LACC1, LAMB3, LAMTOR3, LARP6, LASP1, LDOC1, LGALS9B, LGALSL, LGI4, LHX9, LIG4, LIN7C, LINGO1, LKAAEAR1, LOC102724023, LONRF2, LRATD1, LRATD2, LRFN1, LRFN3, LRFN4, LRP3, LRRC14, LRRC2, LRRC3, LRRC46, LRRC47, LRRC55, LRRC59, LRRC61, LRRC73, LRRN4, LRRTM2, LRTM2, LRWD1, LSM1, LSM11, LSM14B, LY6E, LYNX1, LYPLA2, LYSMD2, MAFK, MAGED4, MAGEE1, MAGEE2, MAGEF1, MAGEH1, MAGEL2, MAL2, MAP10, MAP1A, MAP1B, MAP1LC3B, MAP2K3, MAP4K1, MAP6D1, MAPK3, MAPK7, MAPK8IP1, MAPT, MARCKS, MARCKSL1, MATN3, MAZ, MBOAT7, MCRIP1, MCRIP2, MCRS1, MEA1, METTL9, MEX3B, MEX3D, MGAT2, MGAT4B, MICAL2, MIEF1, MIMS2, MINAR2, MKKS, MLLT11, MMD, MMGT1, MMP11, MOAP1, MOB3C, MOCS3, MORF4L1, MPND, MPP1, MRAS, MRFAP1, MRFAP1L1, MRPL30, MRPL44, MRPS17, MTPN, MTURN, MUC17, MUC3A, MYADM, MYC, MYCL, MYF6, MYH7, MYL1, MYL12B, MYL4, MZT1, N4BP3, NAA80, NACAD, NAGS, NANOS1, NAP1L2, NAP1L3, NAP1L5, NATD1, NBL1, NBPF20, NCBP2, NCDN, NCOA4, NCS1, NDN, NDRG1, NECAB1, NECAB2, NECAP1, NECTIN1, NEFH, NEFL, NEFM, NEU4, NFE2, NFKBIE, NGRN, NHERF2, NIPA1, NIPSNAP3A, NKIRAS2, NLE1, NOLC1, NOVA2, NPFFR1, NPPC, NPTXR, NPY2R, NR1D1, NR2F1, NR2F6, NRAP, NRAS, NREP, NRIP3, NRN1, NRXN2, NSG1, NSG2, NT5DC2, NTHL1, NTS, NUDT10, NUDT11, NUDT14, NUDT15, NUDT16, NUDT3, NXPH3, NXT1, NYAP1, OAZ1, OLFM1, ONECUT1, OPRK1, OPRL1, OR10Z1, OR5K1, ORMDL3, OTP, OVCH2, PA2G4, PABPC1, PABPC1L2A, PAFAH1B2, PAK6, PALM3, PANX2, PAQR8, PAQR9, PCBD1, PCBP1, PCDH10, PCDHB7, PCDHGA2, PCSK1N, PCYOX1, PDAP1, PDCL, PDE12, PDGFA, PDIK1L, PDP1, PDXP, PDZD4, PDZK1IP1, PEBP1, PEF1, PEG10, PEG3, PENK, PERP, PFDN4, PFN1, PFN2, PGAM1, PGAM5, PGAP4, PGBD4, PGD, PGM2L1, PGRMC1, PHAX, PHETA1, PHF13, PHF23, PHF24, PHLDA3, PHOSPHO1, PHYHIP, PIGV, PIK3R2, PIM1, PIM2, PIM3, PINK1, PIP4K2B, PITHD1, PITPNM1, PITX2, PIWIL1, PJA1, PKIB, PLCXD2, PLEKHB1, PLEKHB2, PLK2, PLPPR2, PLPPR3, PNMA1, PNMA2, PNMA3, PNMA5, PNMA8A, PNMA8B, PNMA8C, PNP, PNPO, POLE3, POLR1F, POLR3K, POMC, POU4F1, POU4F3, PPDPF, PPL, PPM1J, PPP1R15A, PPP1R1A, PPP1R26, PPP1R3B, PPP1R3D, PPP1R9B, PPP2R1A, PPP2R5B, PRDX3, PRDX5, PRKAR1A, PRMT6, PRNP, PROX1, PRR19, PRR20G, PRR36, PRR7, PRSS12, PRTN3, PRXL2B, PSD, PSMD10, PSMD12, PSPN, PTGES, PTH, PTH2, PTK2B, PTMS, PTP4A3, PTPA, PTPN3, PTRHD1, PTX3, PUS3, PVALB, PWWP2B, PYGO2, PYURF, QNG1, R3HDM4, RAB11B, RAB1B, RAB35, RAB39B, RAB3A, RAB3B, RAB5C, RAB6B, RAB6D, RABGGTA, RAC3, RAMAC, RAN, RAP2B, RASD1, RASL10B, RASSF6, RBM12, RBM38, RBM7, RBMXL1, RBP1, RCAN3, RD3L, REEP6, REM2, RFESD, RFK, RGS14, RGS16, RGS19, RGS2, RGS4, RGS8, RHAG, RHBDD2, RHCE, RHD, RHNO1, RHOB, RHOBTB2, RHOC, RHOV, RILP, RIMS3, RIMS4, RINL, RIOK1, RIOX1, RIPOR3, RIPPLY1, RLIG1, RND2, RNF11, RNF141, RNF152, RNF187, RNF208, RNF227, RNF6, ROPN1B, RPP25, RPRM, RPS19BP1, RPUSD1, RPUSD2, RRAGA, RRAGC, RTL6, RTL8B, RTL8C, RTP5, RUMY3, RUNDC3A, RUSC1, S100A10, SAA1, SACK1G, SALL1, SALL2, SAMD1, SAMD10, SARAF, SBDS, SBF1, SBK1, SCAF1, SCD, SCG2, SCN2B, SCOC, SCRT1, SCYGR4, SDC3, SEC62, SELENBP1, SEMA6B, SEMA7A, SEPHS2, SEPTIN3, SERINC1, SERINC3, SERTAD3, SET, SEZ6L2, SF3B4, SFTPC, SH2D5, SH3BP5, SHC1, SHH, SHISAL1, SHOX2, SIAH2, SIM1, SIRPD, SIX3, SLC10A3, SLC10A4, SLC12A5, SLC14A1, SLC17A6, SLC1A5, SLC25A10, SLC25A37, SLC25A39, SLC26A2, SLC2A1, SLC35C1, SLC35F6, SLC39A3, SLC40A1, SLC4A1, SLC61A1, SLC7A4, SLC9A6, SLFN5, SLITRK4, SLITRK6, SLURP2, SMCR8, SMIM1, SMIM10L1, SMIM10L2A, SMIM10L2B, SMIM13, SMIM29, SMIM43, SMIM45, SMIM5, SNCA, SNN, SNX12, SNX17, SOCS1, SOCS5, SOWAHA, SOX11, SOX12, SOX15, SOX18, SOX30, SP8, SP9, SPATA20, SPIN4, SPINT2, SPMIP1, SPMIP5, SPRING1, SPRN, SPRYD3, SPTA1, SPTSSA, SRP9, SRXN1, SST, STARD10, STK11, STK16, STMN1, STMN2, STMN3, STMP1, STOML1, STRIT1, STX1B, SUB1, SUMO3, SV2A, SVIP, SYN1, SYNDIG1L, SYNE3, SYNGR3, SYNPO, SYT13, SYT4, SYT7, TAF13, TAF9B, TATDN2, TBCB, TBL3, TCEAL2, TCEAL5, TCEAL6, TCEAL7, TCEAL8, TCF7L2, TCP11L2, TENT5C, TESK1, TESPA1, THAP10, THAP5, THRA, THY1, TICAM2, TIGD2, TIGD3, TIMP2, TINCR, TKFC, TLCD3B, TLCD4, TLE5, TLNRD1, TM4SF4, TMCC2, TMEM121, TMEM121B, TMEM127, TMEM151A, TMEM158, TMEM167A, TMEM167B, TMEM183A, TMEM191B, TMEM215, TMEM229B, TMEM250, TMEM271, TMEM35A, TMEM52, TMEM54, TMEM70, TMEM81, TMEM8B, TMEM9B, TMIE, TMOD2, TMSB15A, TMUB1, TMX4, TNFRSF11A, TNFSF9, TOMM20, TOMM34, TOMM40L, TP53AIP1, TP53I11, TP53INP2, TPH2, TPPP, TPRG1L, TRAPPC1, TRAPPC14, TRAPPC3L, TRHR, TRIB3, TRIM58, TRIM67, TRNP1, TRPV2, TRUB1, TSPAN17, TSPAN2, TSPAN32, TSPO2, TSPYL1, TSPYL4, TSPYL5, TSSK6, TTC9, TUBA1A, TUBA1B, TUBB1, TUBB2A, TUBB2B, TUBB3, TUBB4A, TUBB4B, TUFT1, TUNAR, TUSC1, TUSC2, UBB, UBE2L6, UBE2M, UBE2Q1, UBE2V2, UBL4A, UBQLN2, UBXN6, UCHL1, ULBP3, UPK3BL1, UQCC4, UROD, USB1, USP27X, VAMP2, VARS1, VAT1, VCPIP1, VDAC1, VGF, VMA21, VMA22, VPS37D, VSNL1, VSTM2A, VXN, WDR24, WDR82, WIF1, WIZ, WNT2, WNT4, WSB2, XK, YBX1, YBX2, YBX3, YKT6, YOD1, YPEL3, YPEL4, YWHAB, YWHAG, YWHAH, YWHAQ, YWHAZ, ZBED1, ZBTB3, ZBTB33, ZBTB34, ZBTB41, ZBTB7B, ZCCHC12, ZCCHC3, ZDHHC12, ZDHHC22, ZFAND5, ZFTA, ZHX1, ZKSCAN2, ZMAT2, ZNF205, ZNF275, ZNF281, ZNF319, ZNF358, ZNF414, ZNF428, ZNF436, ZNF468, ZNF48, ZNF503, ZNF518B, ZNF619, ZNF689, ZNF728, ZNF747, ZNF764, ZNF768, ZNF770, ZNF772, ZNF835, ZNF853, ZNF860, ZNF865, ZPR1, ZSCAN31, ZSWIM1, ZXDB
